Gene lists read by software from the paper's tables and supplementary files (Rummagene). Names were converted to human gene symbols, whatever the organism studied; row order is not kept.

Genes (1812): LYST CRISPLD1 MALT1 DNAJA1 TRPM3 H2AZ1 INTS6 UBB STC1 HES1 LMAN1 FIBIN KCTD11 UBA52 ETS2 TNFRSF1B TGM2 PLTP ICAM3 ATP5MG GLG1 COMT IER3 COX7C MT3 DCP2 PON2 CDH7 COL28A1 DAB2 RTN3 SIPA1L2 ZFHX4 TXNIP S100A9 USP53 PLD3 CD46 IL6ST EZR FXYD6 RAP1GAP P4HB MPZ RAP1GDS1 SCRN1 SPARCL1 CCL2 COL16A1 ITPRID2 PPP2R2A SMAD1 NPR3 MET SRSF5 PTPN2 CXADR SPRY1 GNPTAB COXFA4 MTSS1 GYPC IGSF8 MDK SPRED1 CALM1 TYMP TUBB4B SLC2A3 MINDY2 IGF1 MXRA8 CDH19 IPMK CYTH4 SAT2 ACAP2 TSPAN3 C1QC GOLGA4 PRX NFKBID EMB ATP5ME EPCAM FBLN1 FGFR1 PNISR SGK1 AOPEP DUSP15 PIM1 NRBP2 SOX10 PLEKHA7 GARRE1 CSTB PNPLA8 CCDC192 KATNBL1 VPS35 CTSS PROCR BGN NES ACTB METRNL TRA2B DOK6 SIX1 NKAIN3 CDO1 PPP1R9A TLE4 ISLR MAL CAV2 HEMGN GLS RAMP2 ASAH1 SYNE2 SOX18 FCGR2A MS4A7 DDX5 NDNF GATM H4C3 RIPK2 COX8A MSN INSIG1 SASH1 PABPC1 SRGAP2C WDR45B HMGB1 HEY1 MYC H1-2 SLC8A3 IGFBP4 TOM1L2 MAP3K2 ATP13A3 TIMP3 AZGP1 SIRAL2 COL9A3 COL5A1 TINAGL1 AP2A2 ALPL TM4SF18 MAP4K5 CYRIB ADGRF5 ETF1 FARP1 CSNK1A1 MMP15 JUND GRIK3 CYYR1 CORO1A HBB FOXD1 VAPA DUSP5 CPE LITAF CSTA NRIP1 SLC5A3 UNC5B SYNE1 FBXO2 SDK2 MATN2 AKAP12 PGRMC1 AP1B1 DAG1 ERRFI1 PDE4B PYGL C5AR1 RASGRP3 HSPH1 NFIL3 RSPO3 DDX17 FAM110D RIMS2 HPGDS REV3L ACAT2 CYTH1 DUSP4 PRDX2 TMEM119 PTPRB S100A11 TNFRSF10D MAPK14 CTSB SRPX ABCA8 ANGPT1 MYLIP PDK4 HYAL2 HBZ ZFP36L2 ITGB1 CMC2 PTPN14 B4GALT1 PLIN2 RALGAPA2 STX4 UBC RILPL2 SCCPDH RPL36AL CERS2 QKI GPCPD1 SCAF11 ACSL1 ITM2B RDH10 DUSP6 ZFAND5 SORCS1 TIMP1 TNS3 HERPUD1 CD74 TCIM PLEKHB2 ABCA2 STAM ITSN2 MPP1 SEM1 TSHZ2 FLT1 ARL4C MLF1 CXCL12 TYRP1 BSG CLIC1 KDM5A ICAM1 SULT1C4 MYDGF INF2 HBA2 SHC4 CNKSR3 ETFB SFPQ RNF115 MCAM GIMAP1 TAGLN2 PTBP3 TAMALIN PLEKHG1 TFRC IDI1 MEGF9 ARHGAP29 ARID3A OTUD1 SPTBN1 CD320 EIF1B ARHGAP18 TNRC6B SAMSN1 DUSP2 WWTR1 GRB10 PTCH1 NUCB2 APOE SLC35F2 SARAF CLEC3B RHOB PRNP SAT1 EVI5 ATP5MC2 GNA13 RASAL2 EPB41L2 CHAD COX4I1 ATP1A1 SPIRE1 OLFML3 RAB32 S100B COL9A1 TGFBR3 PGM3 PCF11 DDX21 FGF1 IL10RA TMSB10 CPEB4 CAV1 EDN3 A2M ABHD17A PTMA SOX4 EVI2B MAP2K3 CUEDC2 LRRFIP2 ADCY6 NSUN6 BAG3 DSE ELK3 TGOLN2 PLEKHA4 LAPTM5 MLANA IGFBP7 AKAP1 CXCR4 KITLG ITGB1BP1 C1QB ATP1B1 BID MAP1LC3A NFASC ODC1 COL3A1 ZNF516 MAST4 GPR37L1 SEC14L1 NEK1 IFI6 SATB2 CGREF1 HSPB1 WDR26 AFF1 MMRN2 VWA1 SMIM1 HSPE1 HNRNPH1 CLIC4 S100A13 DBI CITED2 C1QTNF1 COX5B GAS1 ZKSCAN1 AFF3 ZNF207 MRPL43 S100A6 FGF7 KIF5B HIC1 LDHA FMNL1 NR4A2 TACC1 ITM2C FOXO3 LMO2 TAOK3 RHOBTB3 PRKCH CCDC80 IGF2BP2 RHOG PLLP H2AJ IQGAP2 MAGI1 CLMN BLVRB GTF2F2 SEMA3E CYP51A1 TSPAN15 PRRC2C C1QA HPCAL1 STRADB SHISA4 ANKH LAMA4 CACYBP GADD45B GPRC5C CDH1 APOA1 MCOLN1 ADIPOR1 EGFR KLF4 TUBB2A DYNLL1 CSF1R DUSP8 COL6A1 SYK TENT5C TCEA1 CYRIA SERPINB1 PLEKHG3 PCDH18 MPZL1 STMN1 IRX5 POSTN NUFIP2 MEF2C THY1 MARCKS TWIST1 COL4A1 VPS13C COL4A2 LHFPL6 FTH1 MTDH FAM171B TSPO CKB LY96 SPAG9 PTN RETN IER2 ITGA10 FAM43A FSTL5 CCL3L1 MGAT1 POU3F1 UACA LRP11 VAMP2 NRP2 ANO5 CDH15 SMAD7 CHD2 COL11A1 PMAIP1 PLXND1 TBC1D9 DAZAP2 RANBP2 SLC39A10 NHERF2 CCDC88A AIF1 HSPA12A BMP2K SNRK KAZALD1 ELOVL1 TRIB1 CAVIN2 C9orf72 APOC1 WDFY1 CLEC14A HLA-DRA CREB3L1 DNAJB6 FSTL1 RND3 GPC3 NCOA4 CALR DHCR7 UBE2S PICALM LGALS1 ATF6 COL5A2 CD163 CSRP2 IFRD1 HSPA1B SHOC2 RPL8 CNPY3 TMBIM6 SOD2 FUS LRRC32 CCL4L2 TRIM58 ZEB1 MS4A3 UTRN H2AZ2 ASPH BHLHE41 MGST2 TMEM123 COL1A2 RBM38 SMCHD1 AFF4 RCN2 C1orf198 PMEPA1 SLC2A1 RAC2 LDB2 RUNX2 ATP5PO COL11A2 CEBPB BICD1 COLEC12 SLC3A2 ADD3 UQCRB RHAG SDCBP ADO NPC2 WAS PTH1R EDNRA PTTG1IP IRF8 DIO2 SOS1 PALMD NIPBL TUBB2B REL SLC25A51 FASN CPXM1 GPM6B CHCHD6 SEC61G SLC1A3 CLEC12A ABHD5 MACROH2A1 ATP5MC3 NABP1 PHEX EML4 NMNAT2 GNAI3 HSPA9 NAA80 AHR TCP1 COX19 TTYH3 ABCB1 CDC50A MMRN1 IRS2 TNFAIP3 GAL3ST1 DOCK2 GALNT17 TJP1 PIM3 CFLAR ADAM10 TUBA1B USP15 TMED5 ATP6V0E1 SMOC2 GXYLT2 DNAJB4 CD4 FEZ1 TPM3 PCDH9 VASN AKAP13 HSPD1 MTHFR CMTM6 PREB TMPRSS5 SRGAP2 ID4 DNAJB9 EEF1B2 DYNC1H1 MSX1 MIA CLDN5 CXCL16 HSPA2 CELF2 C11orf96 HEXA STK17B MLPH CDV3 RB1 S100A8 CCL4 DHH SCN7A H1-4 ZNF706 NKAIN2 HSP90AA1 SYTL2 CCL3 PPFIBP1 JAM2 FAM133B CEMIP2 ROBO4 STOM MYADM CLU RAPH1 PIR TEK HMGN2 TF LSAMP FOXP1 RBBP6 ZBTB20 SPTAN1 NRCAM COL2A1 HBG1 LMCD1 CSGALNACT2 PDIA3 ATP6V1F OST4 SMPD3 HMGCS1 NBL1 ITPR2 YBX1 LGALS3 MGLL HSP90AB1 LYVE1 CCND1 CTSL FRMD4B TBXAS1 IFIT1 FIS1 PYCR1 MMP9 LAMP2 ARPC3 EMP1 HPF1 TIMP2 ABLIM1 DNAJB12 WWP1 DSTN TUT7 PLP1 GMDS UBL3 IFITM5 GLRX5 AEBP1 DUSP1 ANP32B AMD1 UPF2 SORBS1 STK10 CASKIN2 MYL4 NLRP3 TCEAL7 LST1 GYPA OSTM1 PER1 PTX3 HES6 DLX5 TNC H3-3B MCL1 HDAC7 TSC22D4 NDRG2 BOC TBX2 ABCG2 ZIC2 PFKL FMOD LCP2 IFITM3 HECA ARGLU1 SLC25A5 FLRT2 LRP10 GIMAP8 CARS1 H1-10 CRYM COX6B1 STXBP1 FUT8 PGP ESAM KLF13 ID3 DOCK9 MIDN IER5L LRRC4C RHBDL2 DOCK10 CDKN2D CTSK HSPG2 GPNMB CD300A WAC CNTN1 ATP2B1 SERPINB9 LYL1 ALDH1A1 GAS2L3 TTYH1 FOLR2 PLOD3 SRGAP2B HBG2 NKG7 SNCAIP CAT ACER3 ERF ECSCR PPP1R15B LAMB1 TRPM1 FXYD1 CHST15 LAMA2 TLE1 COTL1 IGFBP2 FMNL2 LYN DDR2 OXR1 NPDC1 ZNF106 RCN3 MXRA5 GIMAP7 ZNF292 DNAJB13 PRDX4 VIM SYNGR1 YBX3 THBD HSP90B1 TIPARP COL5A3 ADAM9 NR2F2 BST2 CA3 GYPB NCAM1 ZNF267 FOXC1 PKDCC SCARF1 MYCT1 AIF1L PTPRC HIPK1 ARF4 CD63 NOAZFP C7 ADAMTS5 GLIPR1 CDC42EP3 TMEM97 IRX2 ATP6V1E1 CSF3R PFDN2 TXN PDLIM4 F2R FRZB CD34 RAPGEF5 SOX2 GLTP HSPA1A CREB5 ATF3 CD59 VAT1 CXCL8 CSF2RA KRAS PLEC HSPA5 MT-ND4L PFN1 GNAI2 CTNNAL1 RAMP1 GCA PCOLCE2 CDKN1A CDH2 PDGFB MAP1LC3B EIF4A3 EBF1 EGLN1 LYZ FA2H CD37 MSMO1 KANK4 CLK1 GPSM2 NR4A1 DCLK3 ADAP2 JMJD1C PLAAT3 ENO1 PHLDA3 FGFBP2 TAGAP EGR1 TLR4 CD68 AP1S2 PLEK NUCKS1 S100A16 GRB2 TMEM87A CYGB ECRG4 YTHDF3 TENM2 GJB2 RABAC1 SERPINF1 IFI16 SPRY4 RBM47 LAPTM4A SKP1 RNASE6 BCAT1 DIPK2B AZU1 NEDD9 FAT1 MME TMEM98 TYROBP CREBRF STAB1 CEBPD MAT2A EIF4E AHNAK VEGFA SERPINH1 CAMK2B PNP CDH5 DDX51 FLRT3 KIF19 FBXO7 MKNK2 MNDA ABI3BP SLCO1C1 EPAS1 METTL9 MXD1 ADAM15 MYL12A MMP16 UQCRQ NUPR1 SLC6A8 CLEC2B CNN3 UGP2 ELL JAK1 NAIP SOCS3 COX7B PCBP4 ITGA6 FRMD8 NOVA1 BIRC6 CERCAM EPB41L3 SIRT2 LGMN PLK2 SEMA5A KIF1B ALAS2 CANX ANP32A TCEAL9 NRXN1 CRYBG3 CAP1 CHST2 LIMCH1 RELN EMP3 RAB8B SGCD NCMAP OR2H2 P4HA3 ACVRL1 ECE1 IFITM2 ERG28 BMP5 CYP2E1 PRIMA1 MYO1F IGFBP5 POU3F2 PIK3R1 MAFF TSPAN12 TNFSF10 ISG15 VMP1 FOSB LGI4 OLFML2A LIMS2 SCN9A ATP6V1G1 IFT25 NOTCH4 ALCAM COX6C FGD4 SOST HNRNPU PEBP1 DEDD2 DNAJB2 SPI1 SDF2L1 STIP1 H2AC25 ANKRD28 PLOD1 FKBP10 JUN ERBB3 PSMD12 FKBP11 ABCG1 SURF4 PMP22 SNED1 LAMC1 SHANK3 RGS2 PRDM1 FOSL2 SLC22A17 DDIT4 PAX3 INSC FOS UQCRH ADGRL2 SLC39A6 CCNL1 COL6A2 HAVCR2 BPGM BNIP3L SC5D TNKS LPAR6 CHD1 PHACTR1 SPARC KLF6 ELN EMID1 PPIC RAB27A OAF COL24A1 SPP1 TFEC DDX53 LMTK1 MAFB VDAC2 FDPS SMAP2 CCL14 ACTN4 ADGRL4 NFKBIA ARF6 MS4A4A P4HA2 CNP SESN1 SECISBP2L CLDN19 XPNPEP2 ADAMTS6 LMO7 DCN UBE2D3 PLAUR ARC IL1B TOPORS CALD1 EIF5 PPP1R12A ARPC1B FDFT1 ANKRD12 PDGFRB ALOX5AP LILRB5 IL11RA ARHGAP10 EGR2 TPT1 PNRC1 S100A10 PTPRE HAPSTR1 TBX18 TNFRSF19 TIMM13 FKBP1A CHL1 SDC2 HLA-C IL3RA PPIF APLNR DDIT3 TLR2 ROCK1 ZFYVE16 ARL5B SOX7 LMO4 ARHGEF10 CALU RASGEF1B BIRC7 MYO5A DICER1 PLCG2 ARHGDIB SYT11 HIPK3 ADAM23 CPVL FAM241A GLT8D2 ADAMTS12 CTSC PECAM1 FGFBP3 MRC1 EMP2 CRABP1 AOC2 GNA15 NCKAP1L CDH11 LMNA PODXL PPP1R10 COL18A1 CYP27A1 ZBTB10 AHSP PNN MYL9 NAMPT SPINT2 ADAMTS9 CLIP4 IL32 GAS7 LCORL KDR SH3BGRL3 RNASET2 TGFBI NECTIN2 APLP2 KTN1 CLN8 EPHX1 TSPAN14 FRYL MT2A RAP1B NSD3 HBA1 COL15A1 SLC9A9 APP MT-CO3 IP6K2 PPP2R2B B2M CD151 FCER1G CD36 TSC22D2 TCN2 GPRC5B DEPP1 GPR34 CHORDC1 CALM2 TAFA5 USF2 CYBA LTA4H ARHGEF16 TMEM50A F13A1 NCF2 SPCS2 AFAP1L1 RGCC FOXD3 HEXB EPB42 SON OGN COL14A1 ZBTB16 LRP12 S1PR1 ZSWIM6 PDRG1 MT-ND1 STX7 MYH9 MRPL18 FTL DUSP12 RRBP1 XPNPEP3 PLVAP SPNS2 ARID5A MFAP2 USP36 LIMS1 PRCP SFRP1 COL6A3 PPIB SEMA4C CD24 CYP1B1 GRN ATP5MF CFL1 ABCA1 CALR3 TEAD1 GNG2 LUZP1 NAV3 DHCR24 SGCB ANKRD37 MITF TSPAN5 SQSTM1 TPM1 CTSZ MPRIP MAG CD83 ANK3 YWHAZ PLOD2 TRA2A CIRBP CDKN1C KLF9 BAZ1A INTU DOCK4 NDRG1 ENG ARHGEF40 ETS1 YES1 ACTR2 PLAT CHMP1B CREM SERPINE2 NUDT4 SLC16A3 MAP3K8 VAMP5 IQGAP1 DOK2 HNRNPA2B1 GATA2 KANK2 UBXN2A VSIR SLC7A8 NID1 HBM KDELR3 EGFL7 PUF60 SVIP ANXA2 GNAI1 SOX21 MSR1 ARID4A IL6R EMCN CTHRC1 HHIP SHTN1 RGS3 SSU72 TIE1 ITGB2 HES4 CTSF CLDN11 VWF SCG5 MIMS2 PANX3 SF1 STXBP2 PFKFB3 BCAM CLEC7A PMEL FOXO1 BRD2 KCNJ13 VCAN MBP CNPY2 BMPR2 GNG5 MAP4 SLC38A2 COL12A1 CD44 ITGB5 CXXC5 RARRES2 PMP2 RDH11 PLSCR1 NR2F1 BOD1L1 ARL4A EFNA1 EFEMP1 CEP350 CRIM1 PDGFC FKBP4 ITM2A RERE MX1 COX7A2L ZNF503 CADM1 TENT5A RBP4 TNFAIP2 SLC25A37 FN1 TYR THSD7A COXFA4L2 BHLHE40 BTG1 SRGN RPLP0 DIPK1B PSAP SCD LONP2 TKT MPEG1 RELT NFKBIE PHF20L1 ID2 ADM PELI1 NPL DUSP16 MYL6 ARHGAP19 DYNLRB1 FGL2 DMXL2 KLF2 SLC4A1 B3GNT5 MYO10 LXN OAZ1 VAMP8 TBC1D7 CD14 MYRIP CITED1 GEM HSD17B12 UTP11 SDC3 HMGB2 PCDH7 MGP TENM3 MFSD1 MLIP S100A1 HLA-B TMEM88 FAM107B TFPI S100P RNASE1 EIF3K MICAL3 PTEN GAPDH KMT2E CLEC11A ID1 L1CAM AAK1 SLC12A2 IER5 PIP4K2A MAGED2 TSC22D1 STK4 PCDH17 BTG2 TMSB4X RALB SOX17 DMP1 SKIL NRP1 DDX54 CREG1 CSRNP1 CD9 CALCRL LTBP1 GLUL NKX3-2 LIPA RIOK3 CYP24A1 KIF1A ARID5B TNFRSF14 CADM4 COL27A1 KHDRBS3 DNTTIP2 TM4SF1 MMP2 NSG1 TGFBR2 SLCO2B1 IRAK3 CCNDBP1 DLC1 POLR2F SLC25A6 CCN1 SCRG1 FNIP1 ARRDC3 DUSP11 PLEKHA5 ATP6V0B TUBB C2CD4B BMP2 SELENOK LRP1 TOB1 EDNRB CAVIN1 XBP1 PLPP3 DPP7 NUAK1 MID1IP1 TESC NINJ1 FBLN5 METRN ACTN1 B3GAT1 STARD3 SLC25A52 TCF25 CD93 RNF144B COL22A1 PDGFRL ATOX1 RCAN1 KDELR2 JUP RBM43 CRYL1 SERTAD1 CARD8 ARPC2 DDX52 GPR137B SNX6 RHEB SLC35F1 GPI MBNL1 RASD1 ARL8B YPEL5 SNCA PRXL2A CMTM5 EFNB2 DNAJB1 LRRFIP1 TNFAIP6 MYO9B IGSF10 ATP6V0A1 RETREG1 ELL2 BCAS1 TPBG IVNS1ABP FST CCN2 LY86 ST3GAL4 ENDOD1 BTG3 TSPAN18 ELF1 ATP5MK OSBPL1A SBDS IRF1 GSTP1 UGT8 TNFRSF12A CHST3 TERF1 RTN4 AFAP1L2 ANXA1 ZEB2 TCF4 BCAR1 MT-CO2 GAB1 LOX GAS6 MAF1 HSPA8 MKRN1 CYSTM1 SELENOP PARP1 GMFG ANP32E ARHGAP24 CYBB CASP1 GALNT3 HEG1 MAML2 PLAGL1 EMILIN2 RAP2B STK32A ARHGAP15 PITHD1 CXCL14 WNT5A INSR CFH CLCN7 MRC2 POU3F4 RNASE11 MMP21 SELENBP1 MAFG ATP6V1B2 VSIG4 C1orf115 MAF TRPS1 DNAJB11 TGFB1 TIPE1 NCF1 FADS1 TP53I11 BAMBI TANK CCDC85B WSB1 WIPF1 F3 RGS10 TUBA1A NFKB1 CUX1 RAB38 ARRB2 ACTR3 H1-3 SLC29A1 FERMT2 BASP1 TUBA1C SNX3 NCOA7 OSBPL11 ACTG1 RDX SEMA3B C3AR1 TNFAIP8 PDPN ANXA11 SLC25A33 HTRA1 BCL2L1 CDC42SE1 BRI3 IBSP ITGA7 RGS5 RAB20 GPR183 TPM2 STARD13 APOD SLC7A5 PDGFRA NFE2L2 SOCS1 CRYAB COL9A2 ACP5 CTSD ST3GAL6 GNG11 YWHAB SH2B3 EPB41 SYAP1 LDLR OTOR RBM25 FNIP2 GLDN COCH THEMIS2 TMOD2 PHOSPHO1 TSPAN10 HMOX1 ADAMTS1 COPZ2 CD86 TMEM59 TMED10 PI4K2A NFIB CD81 HLA-A MYO6 ATP9B CLDND1 PLS3 COL1A1 PLAU GSN HIF1A CASP4 BZW2 JTB KALRN ARHGAP21 LRRC8B TAGLN ATP11B TAX1BP3 PTGDS TPP1 SAMHD1 PRSS35 HAGH PLXNC1 HBEGF SEMA6A CD28 MS4A6A NOSTRIN IRF2BP2 SLC25A39 HBQ1 PRDX1 SMTN RASIP1 KDM6B ICAM2 SELENOS CST3 P4HA1 THSD4 FAM53C NEU1 TTC9 CD53 ZFP36 POMGNT1 RUNX1 DCAF12 MAPK8IP1 GASK1B DMD SLC25A25 KCNK12 CSRP1 SGMS2 CD302 PDE4DIP OGFRL1 ATP1B3 ATP5F1B RLF APOLD1 SOX8 USP16 SQLE ITGA5 PPP1R1C FAM13A SERPING1 CRIP2 DDX3X TRIL PRRG3 ANXA5 KANK3 DCT MTUS1 FBLN2 PLEKHO1 DST RAB11FIP1 BCAN TRIB2 MAN1A1 GDF10 ACAN ATP1A2 BACH1 ACSL3 EVI2A DRAM2 PTPRZ1 TSC22D3 MAP3K4 COL13A1 ARID4B HLA-E YPEL2 RNF149 PAIP2 DEK LCP1 MFAP4 TNFRSF11B SH3BP5 ITGB8 GIMAP4 PLXDC2 GJA1 MYO1B ENTPD1 HACD1 FILIP1 RAB11A JUNB RNF130 LRRC59 MMP23B HMGCR RBPJ MT-ND4 NREP UBE2E3 PPP1R15A FCGRT CAVIN3 IFIT3 CD55 OMD RAI14 ITPRIP EHD4 S100A4 CPXM2 FNTA MAP3K11 GPC4 ABCA10 MVD ATP5F1E ZFAND2A GJC3 LUM PCOLCE MACF1 HCST CSNK1G3 MVB12B FECH NCF4
Column: pnas.2322124121.sd02.xlsx-soupx20pcw2co_combined_allmarke-Unnamed_0

Genes (1777): KIF1B UQCRQ WAC RAI14 TNFAIP6 SLC9A9 PPP1R15A NR2F1 CTHRC1 PLD3 FBLN5 WAS CHST2 CSRP1 CREG1 TUBB2B RAPGEF5 CRYBG3 TPM2 B3GAT1 MRPL43 ERRFI1 RGS2 TEAD1 AHR CCDC192 SGK1 ITM2A PCDH17 MCOLN1 RPL36AL BCAN GLDN UGT8 TGFBI FLT1 HSPA2 SAMHD1 RAP2B SH3BP5 ATP1A2 TCIM HYAL2 BTG1 DLX5 SPP1 MITF MMRN2 ADGRL2 SLC2A3 YTHDF3 ECE1 DNAJB1 FN1 APP EGR2 GSN CCL4L2 LCORL ADM RGS3 PHLDA3 F2R DNAJB6 FMNL1 EHD4 SDF2L1 FOXC1 IER5 BLVRB TKT SELENOS ADAMTS9 IFITM5 ACTG1 CSTA CALD1 ACTR2 DAG1 TNFAIP2 PLLP S100A8 LGMN CAVIN3 TCF25 HSPB1 SYT11 FCGRT S100A10 MFAP4 SIRAL2 MYO1B SATB2 TRPM3 LGI4 HEXB TUT7 COL12A1 ABCA2 TPT1 BZW2 VWA1 PLOD1 IGSF8 HSP90AB1 HEG1 ID3 ETS1 PDE4DIP COX5B RETREG1 IRF2BP2 CLIP4 DCP2 HEMGN IL6R DIPK2B ISLR MAST4 NUCKS1 EMILIN2 TSPAN14 EGFL7 LAMC1 ITGA10 NCMAP SOX10 ACER3 SEC14L1 HTRA1 FOXO1 EPAS1 SMAD1 ITGA6 HIPK1 HDAC7 RASGEF1B GIMAP8 RILPL2 H1-3 PGRMC1 CD68 MS4A3 HMGCR ACAN TLE4 ATP5MK DUSP16 EMID1 DAZAP2 SNED1 DEPP1 NCF1 S100P SLC38A2 PFKFB3 KRAS NFKB1 YBX1 CYTH4 COX19 DOK6 ATP6V1B2 PLSCR1 KANK2 MAML2 NKX3-2 PSMD12 CEMIP2 POSTN ARPC3 TNFRSF1B LTA4H NFKBIE HEY1 SYNE1 PRDX1 TMEM87A MT-ND1 JAM2 JUP ANXA5 GLT8D2 OAF STXBP1 SELENBP1 CDH2 DOCK10 EEF1B2 COL5A1 GATM BTG3 RCN2 RDH11 LMO2 STARD3 TAX1BP3 PPP1R1C GLRX5 TENT5C C11orf96 INSC CSF2RA KIF5B ZFHX4 RPLP0 PHF20L1 CRIP2 ARHGEF40 ATP13A3 FAM110D TSC22D1 CSNK1A1 PTCH1 LMO7 DICER1 HBB DEDD2 CA3 TMSB4X PELI1 KIF19 RTN4 H2AZ2 NFE2L2 GCA LST1 ANKRD37 LMCD1 SC5D SRGN ZIC2 COX8A SRPX CDH15 PTX3 SKP1 SOX2 STIP1 HHIP SF1 PFDN2 LY96 CDKN1C SSU72 IGF1 IER5L SHTN1 GNAI1 PDGFRL THBD ADAM9 PLEKHO1 KDELR2 UQCRB UQCRH ETF1 FLRT2 STAB1 ARID5A VAT1 ARRDC3 CPXM2 OSBPL1A UBL3 GLTP CNN3 KITLG ZFAND2A ARHGAP15 STXBP2 ARF6 ELL2 EFNB2 DOK2 ATP6V1F ISG15 FARP1 MAPK14 ADAMTS6 ACAT2 CHD1 PLEK ARHGAP10 IL6ST ELF1 APLP2 MS4A4A ANK3 LRP1 CLDND1 CHORDC1 INTU TERF1 CLEC14A ATP11B NRBP2 TUBA1C TOPORS TOM1L2 DUSP8 BCAT1 C1QTNF1 LAPTM4A CCL3 CEP350 FXYD1 RHOG DDR2 SECISBP2L LIMCH1 STK4 COL27A1 AFF4 CLEC11A EGR1 CXCR4 ZKSCAN1 TNFAIP3 CUEDC2 PHEX ICAM1 EGLN1 BAZ1A JUN GPC3 CD34 JAK1 LAMB1 AEBP1 MGP FNIP2 IFRD1 GAB1 CYP51A1 APOD MXRA8 CRABP1 ARHGAP21 BACH1 SLC2A1 RIOK3 HSPA8 ITGB1 COL11A1 HPCAL1 SIX1 IRS2 ARHGEF10 SDK2 BHLHE40 FMNL2 TYRP1 RCAN1 FAM53C PDGFRA HSPH1 FGF7 CCDC88A COX7B SOST XBP1 USP16 ARID3A ARHGEF16 QKI FGFBP2 PTBP3 AP1B1 CD302 CORO1A FMOD SNX6 MAP1LC3B FGD4 CSF1R CADM4 STARD13 ANKH NSUN6 PMAIP1 BCAS1 DST TSHZ2 COL5A2 BICD1 PPP1R12A TNFRSF10D FBXO7 P4HB CTSK FA2H SURF4 MXRA5 RCN3 SLC39A6 KDM5A CTSF H1-2 OGFRL1 BRD2 GNG2 STC1 LONP2 MDK MLIP FEZ1 HLA-E TMED10 ENO1 PGM3 TMSB10 HBEGF PPFIBP1 SEM1 VMP1 OMD SYTL2 SLC39A10 TIPARP CDC42EP3 FOXD3 ABHD17A PIR BCL2L1 PLCG2 MAP3K4 PLEC AIF1 MTHFR BASP1 CYBB CYTH1 RHOB ETFB IDI1 CDV3 TRIM58 TGFB1 SPIRE1 MT3 ITM2C TENM3 EMCN MLF1 CALR AFAP1L2 CDH5 ETS2 YPEL2 MEF2C CHCHD6 TMEM97 ZBTB10 TPP1 BHLHE41 RB1 UPF2 LMNA FOLR2 HES1 MGST2 ANP32B CMC2 IP6K2 MT-ND4L PLOD3 MAN1A1 MAG PTTG1IP HSPA9 STOM BNIP3L CTSS MAP3K2 RIMS2 TXN COXFA4 VEGFA SRGAP2B MT-ND4 PLAGL1 SPCS2 CERS2 LITAF SOX18 KTN1 NDRG2 CD53 MPP1 SHANK3 MAPK8IP1 MYL6 ICAM3 SRGAP2 IGFBP4 TACC1 CREBRF ADD3 DAB2 ACTB PPP1R9A SNCAIP F3 PHOSPHO1 GNPTAB CEBPD TTYH1 SLC35F2 LUM HES4 CYGB ID1 F13A1 MLPH SDCBP SPARC HMOX1 PCOLCE DNTTIP2 TEK EGFR CCDC85B NFKBID HBA2 ZNF706 PIP4K2A ESAM ZNF207 COL4A2 SCCPDH SLC12A2 IVNS1ABP ALAS2 MT-CO2 MMP15 NPC2 P4HA3 PLOD2 SGCD KLF9 CALU CLU SAT2 TRA2B USF2 NCF2 NIPBL BIRC6 PFKL SRSF5 TCEAL7 ZFAND5 CCNL1 CELF2 COL16A1 ROBO4 GPCPD1 GPR34 ACSL3 DMP1 AHSP ROCK1 DDX21 PRKCH SPTAN1 BCAM RNASE1 PTPRC EVI2B TMOD2 IGFBP5 MYL12A GRB10 USP36 PLAT PLAUR MBNL1 CSNK1G3 GARRE1 PDLIM4 BIRC7 RBBP6 TUBB4B COPZ2 SPI1 TGM2 GYPA HES6 EDNRB TTYH3 FNTA MYLIP ACTR3 DPP7 EBF1 HBA1 C5AR1 NR2F2 PDPN FAM241A CPXM1 KCTD11 CHL1 ATP5PO CFL1 CMTM5 LHFPL6 SELENOK FKBP10 LYST PAX3 TIMP3 TMEM119 NRIP1 WDR45B ZBTB20 CHST3 KLF4 SPARCL1 CHST15 LAPTM5 RASAL2 SLCO2B1 TUBB2A BOD1L1 CD63 PDGFRB MINDY2 BID GJC3 CLDN5 MAP3K8 IFITM3 RUNX1 NRP2 SQLE PRRC2C CDH1 TYMP GPSM2 PTGDS TP53I11 LOX IGF2BP2 CD81 STK17B BMPR2 ACVRL1 LAMP2 H4C3 SCN9A PUF60 FSTL5 PMEPA1 FIS1 S100A9 RBP4 FIBIN CD37 IL3RA MICAL3 TLE1 CYP27A1 MAFB SFRP1 SH3BGRL3 NUDT4 PNISR COL2A1 COL6A2 ANO5 LRP10 FTH1 EMB OTUD1 LIPA RERE CREM MAF ZNF292 RETN PAIP2 GRIK3 LXN ATP6V0E1 YPEL5 ELOVL1 ARHGAP18 CYP24A1 POMGNT1 TSPAN12 MMP9 PRSS35 PTPRB ADGRF5 CSRNP1 MYO6 STAM MS4A6A NUFIP2 GAL3ST1 GYPC LAMA4 SLC16A3 EPB41L2 CASKIN2 ADAM10 ITPR2 KDR VSIR TRPS1 ICAM2 ITGB1BP1 PMEL CLIC4 NKG7 ALOX5AP HBM VAMP8 GLUL FRMD4B MFAP2 RGS5 MYL9 DNAJB4 ATP1B3 BOC NSD3 BMP2 TCEA1 OXR1 IFITM2 SLCO1C1 UACA USP15 NES RBM38 HSPA5 TAGLN AP1S2 TNFSF10 FOSB RAP1GDS1 EFNA1 NCKAP1L RNF149 ARL5B SOCS3 WWP1 GMDS NEU1 PLS3 DUSP15 NFIB RUNX2 BAMBI NAV3 NRXN1 PYGL JUNB RAB32 PMP22 MPRIP ANXA2 KANK4 PEBP1 MS4A7 ACSL1 SOCS1 SLC25A5 COL3A1 HMGB1 DHCR24 DDX5 TSPAN15 CDH11 VAMP2 MYO5A CLK1 NINJ1 IFI16 CCND1 PCBP4 SHISA4 COTL1 MRC1 METTL9 ZFYVE16 TMEM50A PRDX4 PTPRE RAP1GAP ITGA5 SLC25A6 MIMS2 MGLL C1orf115 CYBA JUND SNCA SERPING1 SEMA3E IBSP SPAG9 CITED1 CAVIN1 PHACTR1 FAM107B CFH NOSTRIN MYADM KLF2 HACD1 VWF SOX4 GASK1B HPF1 SERPINB9 CD93 ATP5MC2 SCRN1 EMP3 IRF8 MAP2K3 ABI3BP CDH19 TTC9 CRISPLD1 SLC3A2 BTG2 SVIP SYK SLC4A1 LILRB5 CDC42SE1 ERBB3 KHDRBS3 PGP TFPI SCRG1 DHCR7 VAMP5 ST3GAL6 PPP2R2A SMTN CSTB NMNAT2 RAP1B PRDX2 CST3 UBXN2A TNS3 VSIG4 PLXDC2 EDN3 HNRNPH1 CRYL1 RAB38 CYP1B1 ADAM15 TBC1D7 SEMA4C ADAP2 PMP2 MT2A NREP FRZB PLXND1 SLC7A5 CAV1 EIF4E SOX7 NCOA7 COL22A1 YWHAB PLVAP KDM6B SLC7A8 ITM2B TMEM88 PDE4B TSC22D4 FOXD1 NECTIN2 NPL VPS35 OSTM1 SORBS1 CD320 COL4A1 EPB42 LRRFIP2 ARID4B PDRG1 SOS1 RAPH1 AZU1 AP2A2 REV3L ANGPT1 CSGALNACT2 S1PR1 CMTM6 MEGF9 ADO UBC RASD1 ALCAM NOTCH4 GNA13 PRRG3 RBM47 IRF1 EPB41L3 HLA-C AKAP13 SMCHD1 CXCL12 RAB11A GNA15 CRYM CCN1 FADS1 AZGP1 AMD1 LRRC59 GAS7 CKB COL6A3 AOPEP TNFRSF14 EPB41 CLDN19 PRNP FDFT1 CHMP1B CTNNAL1 MAFG LDHA CNP NOAZFP PFN1 PLTP SHOC2 ABCA1 ARPC1B CXCL16 CD74 SDC2 SCD COL9A1 ARC DLC1 TMED5 ATP6V1G1 FNIP1 WDFY1 CITED2 SMPD3 TSC22D2 DUSP4 ARPC2 TIMP2 DEK RAB20 LMTK1 RARRES2 ECSCR MBP CARD8 GNG11 NUCB2 DNAJB9 GIMAP7 SH2B3 FAM133B CERCAM VAPA NHERF2 IGSF10 GMFG ENG SGMS2 DCLK3 ACAP2 TUBB CLEC7A CARS1 FLRT3 PITHD1 GAS6 PCDH18 SPRED1 SPRY4 AFF3 LRRC8B RAMP1 HAGH YES1 ARID5B NOVA1 YBX3 DSE RND3 MIA COCH DDX17 HBG2 ENDOD1 STMN1 SMAD7 REL B2M STRADB CALM2 WSB1 TIMP1 MAL PLEKHA5 PSAP CD28 TSPAN18 UBE2S IQGAP2 LUZP1 ATP5MG KLF6 AHNAK AAK1 P4HA2 PKDCC FTL GRN PCF11 CD24 CRIM1 COX4I1 WDR26 LTBP1 ATP2B1 AIF1L SLC25A33 HSPE1 SFPQ ATP6V0A1 ARID4A LIMS2 ZNF106 ATF3 ADAM23 SCAF11 CXCL14 ZFP36 HSP90B1 MATN2 HECA CAP1 SLC35F1 SOD2 MYCT1 DYNC1H1 RPL8 COX6B1 TENM2 BST2 PLAU CEBPB IFIT1 SCN7A SLC1A3 RGS10 BGN SYNE2 MXD1 SLC6A8 ANP32A SQSTM1 PLEKHA7 ARRB2 RBM43 PTMA H1-10 LMAN1 MMP2 H2AJ S100A11 CNKSR3 PPP1R15B AFAP1L1 RLF HSPG2 SERPINF1 GLIPR1 MT-CO3 HSP90AA1 CD151 TSPAN5 KANK3 ARHGDIB SAT1 S100A13 METRNL NPDC1 PON2 ASPH RDH10 UTRN CD4 KLF13 TMEM98 TPM1 CD46 VPS13C GYPB NEDD9 PICALM GDF10 ATP5F1E C1QA UTP11 UGP2 EIF3K CDH7 COL28A1 CLEC12A RIPK2 SEMA6A CPEB4 PODXL ANKRD12 SIRT2 POU3F2 LPAR6 CACYBP FBXO2 TNC EIF5 NLRP3 UBE2D3 C1QB LGALS3 COL24A1 CXADR PROCR ARL4C TCEAL9 LIMS1 HIPK3 SARAF APOE MPEG1 EIF4A3 KCNK12 ELL S100A6 CDKN1A CD14 HNRNPA2B1 VIM TBC1D9 MSMO1 ITGB8 CLEC2B FXYD6 ATOX1 CANX ABHD5 USP53 SDC3 CD9 TGOLN2 ALPL CTSC RELN FSTL1 RHBDL2 PRIMA1 GALNT17 THSD7A MGAT1 CD36 PLEKHG3 HLA-A RAMP2 HMGCS1 SERPINH1 SELENOP ITGB5 MMP16 PCDH7 FCER1G FOXP1 CD163 CTSZ SLC5A3 DCAF12 CLDN11 CCNDBP1 CNTN1 LCP2 FGFBP3 MVB12B RANBP2 ADGRL4 COL9A3 PPIF TMEM59 S100A1 ST3GAL4 MAT2A ID2 FOSL2 YWHAZ SERPINE2 PDK4 CSF3R ANP32E NKAIN3 RDX PTPN14 FAM13A TWIST1 ITPRID2 FGL2 GJA1 ARL8B ABLIM1 CYYR1 FKBP4 HMGN2 TM4SF18 ADAMTS1 ELN SBDS NAMPT GPI NCF4 ACTN4 FASN VASN PNP SYAP1 A2M SHC4 PI4K2A NUAK1 ZBTB16 SLC25A37 GPR137B MAP4K5 CD300A RAB8B LSAMP SLC8A3 C1QC ABCG1 B4GALT1 MYO9B SEMA3B TAGLN2 FBLN1 C2CD4B GAS2L3 ENTPD1 FGFR1 TAGAP MYO10 GNG5 CAMK2B THEMIS2 HSPA1A SOX8 KIF1A ABCB1 GIMAP1 GXYLT2 FAM43A HNRNPU DDX3X TPM3 B3GNT5 MYC CHD2 MAP3K11 IL11RA TRIL OSBPL11 MAP1LC3A ABCG2 PRDM1 PLAAT3 ARF4 OAZ1 TRPM1 ITGA7 SERTAD1 SOX17 MAFF TLR4 PECAM1 CCL2 BSG MRC2 BAG3 SGCB GRB2 RHOBTB3 ERG28 CCN2 GOLGA4 S100B CXCL8 EML4 COL14A1 ERF LRRFIP1 SEMA5A DBI ITGB2 TUBA1A VCAN ATP5F1B TNFRSF12A ATP1A1 CDC50A CDO1 CRYAB TPBG UBA52 ZFP36L2 EMP1 S100A16 DYNLL1 ANKRD28 FAT1 IPMK NRP1 TMBIM6 LGALS1 COL6A1 GTF2F2 SRGAP2C NPR3 TCP1 KALRN PLEKHB2 METRN PRXL2A MYO1F EDNRA SMAP2 FUS ACTN1 PNPLA8 INSIG1 LDB2 TIE1 VDAC2 FERMT2 DOCK2 AKAP12 MYRIP IER3 MTDH MSR1 CXXC5 CIRBP MIDN COLEC12 HPGDS CGREF1 ATP6V0B PIK3R1 ADCY6 SON LRRC4C CCL4 DMXL2 MACF1 TRIB1 RALGAPA2 TGFBR2 RHEB COL9A2 HSPD1 MNDA GATA2 PTN TENT5A FDPS CTSD INF2 TLR2 PANX3 ARL4A CD59 DNAJA1 NID1 CAT GNAI3 FECH ZNF516 ZNF503 DUSP5 TBX2 TSPAN10 TSPAN3 ABCA8 SERPINB1 PLEKHG1 FRYL SORCS1 AFF1 SNX3 GLS ACP5 LMO4 CREB3L1 GEM FKBP11 RALB PRX STK10 TFEC CLMN HIF1A DIPK1B MRPL18 INTS6 BCAR1 THSD4 GPR37L1 GJB2 ZNF267 RAC2 LY86 S100A4 ABCA10 TNRC6B IQGAP1 EPHX1 SCG5 IGFBP2 FILIP1 PNRC1 UBE2E3 SLC29A1 HMGB2 NUPR1 COX7C CAVIN2 ITPRIP PDGFC PDGFB HIC1 LDLR APOA1 HAPSTR1 MVD COMT CLIC1 GNAI2 HEXA COXFA4L2 TCF4 PLXNC1 ATP1B1 KDELR3 CAV2 NR4A1 TYROBP HSPA12A EVI2A RRBP1 FRMD8 SPTBN1 SNRK NAIP CNPY2 CUX1 WIPF1 CASP1 ATP5ME ADIPOR1 MPZ OST4 EMP2 HLA-B IFIT3 RELT TSPO SPRY1 GPRC5B TAFA5 CCL3L1 PARP1 JTB RASGRP3 SLC25A39 SIPA1L2 DIO2 IL32 SEC61G INSR ASAH1 FBLN2 KATNBL1 CLN8 MARCKS TMEM123 WWTR1 CALCRL DNAJB2 NRCAM MCL1 GSTP1 RAB27A LYN GPR183 LAMA2 ID4 C9orf72 APOLD1 GPM6B TMPRSS5 CCDC80 COL13A1 HLA-DRA TAOK3 RSPO3 ZEB2 ANXA1 RNF130 STX4 SLC22A17 PPIB FUT8 RNASE6 EIF1B GPRC5C PYCR1 DOCK4 CDKN2D DDIT3 TF BRI3 TINAGL1 SASH1 IGFBP7 RASIP1 DUSP1 ARHGAP24 RBM25 SPINT2 CYRIA TCN2 DMD CYSTM1 COL18A1 NABP1 PLP1 STX7 LRRC32 CLEC3B SULT1C4 GPNMB CPE RAB11FIP1 GAPDH LYZ CLCN7 NFIL3 DYNLRB1 EPCAM SMOC2 PPP2R2B TAMALIN HCST MTUS1 MAGI1 PER1 IL10RA ARHGAP29 LCP1 FKBP1A MSN MPZL1 PDIA3 TXNIP ATP6V1E1 H2AZ1 CSRP2 ODC1 FGF1 SKIL PIM1 DHH GAS1 KCNJ13 SESN1 ELK3 POU3F4 TBXAS1 NSG1 GADD45B FAM171B STK32A TUBA1B BMP5 TFRC MYL4 KAZALD1 H1-4 TNFRSF19 OGN CNPY3 CYRIB PLK2 FOXO3 CTSB ARGLU1 MME RNASET2 SPNS2 TGFBR3 UNC5B DUSP2 NCOA4 SCARF1 MSX1 MAGED2 C7 TBX18 PIM3 BPGM HBQ1 PLEKHA4 IFI6 RBPJ CPVL PALMD TIMM13 THY1 P4HA1 ECRG4 DCT PPIC PTEN RNF144B MID1IP1 ZEB1 PLIN2 FCGR2A GPC4 EVI5 AOC2 MCAM TOB1 PNN APOC1 TNFAIP8 APLNR GLG1 IRX5 MFSD1 TANK MYH9 HSPA1B GALNT3 PCDH9 PREB TRIB2 ATP5MC3 TSC22D3 MKNK2 DUSP6 SAMSN1 ITSN2 PRCP CALM1 POLR2F MACROH2A1 DDIT4 CADM1 EZR HSD17B12 SMIM1 KMT2E PPP1R10 TESC TIPE1 ATF6 NFKBIA CD83 GIMAP4 MAP4 CHAD CREB5 HBG1 IER2 MX1 MMRN1 POU3F1 FOS CD55 RGCC C3AR1 OLFML3 CASP4 MALT1 NFASC COL15A1 COX7A2L COL11A2 L1CAM PABPC1 HBZ DCN TJP1 COL1A2 PTH1R C1orf198 CD86 NCAM1 LYL1 IL1B HAVCR2 TM4SF1 DOCK9 DSTN H2AC25 NEK1 ZSWIM6 MYDGF COX6C BMP2K NBL1 RABAC1 TYR NKAIN2 ARHGAP19 ATP5MF LYVE1 H3-3B MET PTPRZ1 NDRG1 UBB FST TNFRSF11B OLFML2A OTOR IRX2 PLPP3 MKRN1 TRA2A EFEMP1 NDNF CD44 RTN3 SYNGR1 JMJD1C DRAM2 CTSL MTSS1 SLC25A25 IRAK3 CFLAR WNT5A NR4A2 COL5A3 HERPUD1 MLANA ATP9B ALDH1A1 COL1A1
Column: pnas.2322124121.sd02.xlsx-soupx20pcw2co_combined_allmarke-gene

Paper: PMC11626139 (part 2 of 2)
